Paper: PMC8857969
Source: Rummagene, which extracts columns of genes from supplementary tables. Genes are given as human symbols even where the study used another organism, and not in the table's order.

Column: jir-15-977.nxml--Proximal
Caption: Based on the three MR core assumptions, the top 20 SNPs (shown in **Table 1**)  Characteristics of SNPs Selected as the IV and Association with Leukocyte TLPARP1TERCSENP7MOB1BNAF1TERTPRRC2ACARMIL1POT1STN1(OBFC1)ATMDCAF4TERF2RFWD3MPHOSPH6ZNF208RTEL1/STMN3RTEL1/ZBTB46RTEL1
Genes (15): ATM, CARMIL1, DCAF4, MOB1B, MPHOSPH6, NAF1, PARP1, POT1, PRRC2A, RFWD3, RTEL1, SENP7, TERF2, TERT, ZNF208
